Paper: PMC6262088
Gene lists read by software from the paper's tables and supplementary files (Rummagene). Names were converted to human gene symbols, whatever the organism studied; row order is not kept.

Column: fonc-08-00548.nxml--Gene_name
Caption: unique peptides identified. The details of the identified protein kinases were summarized in Table **1**  Radioresistance-related proteins in CNE2-IR cellsMAPK15FYNIKBKBMAP2K6CDK4ROCK2TAOK3WNK1STK38CDK5TBK1ABL1CHEK2
Genes (13): ABL1 MAPK15 CDK5 IKBKB MAP2K6 FYN WNK1 CHEK2 STK38 TBK1 TAOK3 CDK4 ROCK2

Column: Table_3.XLSX-CNE2IRvsCNE2-Gene_name
Caption: 314 downregulated, with CNE2-IR/CNE2 fold change ≥2 and ≤ 0.5, respectively (Figure 2A, Table **S3**)  Intensive bioinformatic analysis identified 754 differentially expressed proteins with fold change ≥2  Click here for additional data file
Genes (751): NT5C2 ITGA6 TRIM2 CBX6 RNF170 EPHX1 TP53I3 PRDX1 PIK3C2B POF1B MOCOS SNTB1 SP100 CEACAM7 CYRIB GALNT2 MAP2K6 PRSS21 NUMBL BAG1 MAPK15 WASL SOX15 PPIF UBE3A S100A14 GK3 LMNB2 BZW2 UHRF1 HNRNPC LPL SOD2 IFRD1 GSDME MRS2 USO1 TCF20 TM9SF1 GMPPA ETF1 TIMM17A GGPS1 MPV17 PDE3A FHL2 BRD2 PLA2G4A GSTM1 EHMT1 MUC13 ABL1 ARFGAP3 CTH AFG1L TP53I11 AHNAK STK38 ANXA4 MYH14 GALM CAVIN1 HMGA1 TUBGCP2 CALCOCO2 SP140L KIF4A NQO2 TPCN1 MYO1E GRB7 RCOR1 PDE8B KTN1 TMX1 SPAG7 BROX CRAT NR4A1 UNC45A MYO15B DOCK8 ZNF280C HMGCS1 HKDC1 MAP4 EPS15L1 FKBP10 CDH13 IKBKB STXBP1 IFRD2 STAT5B REEP6 EDF1 NAGK PTBP2 ICAM1 ANXA2 ADD1 GLUD1 DAAM1 EIF2B4 ADAM10 COL4A1 EPHA2 RIF1 JUNB AARSD1 COL7A1 IFIT1 YTHDC2 CHD4 TDP1 CAV2 ATRX IFIT3 HNRNPA1L2 DSP AGFG2 ENPP1 PGAP4 ARF4 RAB12 ALDH3A1 NAE1 SUSD2 PALLD SRA1 EIF4A2 PDCD4 SUCLG2 ULBP2 VWA5A ESF1 NANS ITGAV ZNF28 ZNF644 TGFBI PLEKHA2 RPL26L1 DERL1 SPINT1 DHRS2 PPP2R5A SINHCAF CLTCL1 LLGL2 TUSC3 STEAP3 PTPRK SCYL1 AKR1C3 MCTP2 C1orf174 SELENOF MBIP LGALS8 CEP135 PAGE1 GSTM3 NES ZNF185 SBDS TALDO1 ADNP TINAGL1 ZNF385A SFXN3 CRIP1 PLIN2 HLTF CAV1 ACTN4 TBL1XR1 OBSCN NUP50 SLC39A11 CHML RAP2B EFNB1 AHCYL1 EGLN1 SORT1 GCLC WAPL SRGAP1 EIF1 PGAM1 SEC24A PCDH7 LHPP CTSC INSR PIR ANXA5 GHITM PTER PTGR1 MYH10 EEF1A2 F11R COA8 SACK1H PPIG SEC24D DCPS NOLC1 EXOC6 ZNF787 B4GALT4 COPZ1 PKP1 TUBB2A KLC1 SLC4A2 CTSL RASAL2 PAXX TBC1D15 MCAM BCAM ARPIN FHIP2A KIF5B SDC4 TM4SF1 ME1 WDR89 WBP2 COASY SLC1A1 HERC1 TP63 RCN3 MUC4 TKFC LAMC2 TAOK3 AGFG1 ADIRF ITGB4 CLINT1 SCCPDH UGDH DSG3 KCMF1 NQO1 RNF213 CBS LGALS3BP TRIM16 SLC43A3 CNN3 TUBB6 SAMD1 PPTC7 ESYT2 STS NNT ZNF687 WDR44 PPA1 FLYWCH2 ERAP1 BCAP31 ACAT1 TBK1 PML NOL4L SLC9A1 ETNPPL ALDH2 CDYL GMDS CLIC4 ZNF326 ZHX1 UGP2 CCDC6 LSR GAPDH GPD2 NMI ROMO1 SRSF9 AP3S2 IREB2 ABCB7 GNG10 ABRAXAS2 FERMT1 AFAP1 GDAP1 OASL COL18A1 ADD3 CACNA2D1 UBA3 GSS LIMCH1 GALNT1 PPIC TOP1 RNH1 ME2 FAM169A ALPL MAP7 ING2 COPG2 ATF7IP SNX5 SMAD9 ECHDC3 USP48 SLC6A9 PTRHD1 PGD ARHGAP10 ARL6IP6 COBL ABCC4 SLC7A2 LAMB2 NBEAL1 ENO3 S100A2 FNBP1 TCOF1 PRR3 SMARCC1 CHST13 METTL15 HMBS TPD52 TANC2 PYM1 CD63 ACBD5 HMGCL NEU1 SIRAL1 FIS1 VAT1 ZNF316 GCLM ABCD1 TP73 BCOR LGALS7 BASP1 CLPB FAM76B EML2 SMARCA4 ROCK2 LPCAT2 POMT1 NUB1 KPNA3 OAT SYNC ABCF3 WNK1 SAP18 CKMT1A SVIL HPD SELENBP1 SLC12A3 NLN TBC1D10B DARS2 HGD SPINT2 TSNAX NT5DC3 CT45A2 EHMT2 AGL MYG1 USP42 BAZ1A COL4A2 CASP7 PGGT1B LMO7 SLC25A4 CHCHD6 CD109 VLDLR CD151 CKB LAMB3 COL17A1 ACOX1 GDI2 IFIT5 CYP2S1 GBE1 CDCP1 LRRC8D ENG SUMO3 SLC5A6 MELTF MVD SCD5 SHTN1 PPP4R3B ALDH3B1 S100A16 PPL MBOAT2 FYN KMT2D NPC1 ACO1 FSTL1 MEF2D CDKAL1 LMCD1 PNP ZBTB43 L3MBTL3 CAST GDA BKGD BNIP3 POLB SEC23A PPCS MAOA LPCAT4 QPRT AKR1A1 SLC4A7 IFI16 PKP2 CPM PALM2AKAP2 MSRB3 FARP1 NOM1 HMGN5 IRS2 POLDIP3 SLC19A1 DAP LY6D HSD17B11 SNX3 PDXK BICC1 QNG1 FASTKD1 MGLL CDK4 TSPAN7 PCBD1 ARL6IP5 PPP2R5D SFT2D2 HOOK3 CHEK2 LRCH3 IGF2BP1 SOAT1 NSUN4 TOP1MT PGLS APEH S100P KRAS TSN FZD6 THUMPD3 ERBIN SDF2 TPI1 OSBPL10 LIFR PDAP1 RHOB WARS1 CAP2 HUWE1 RPS27L GPC1 HINT2 TMEM40 EDIL3 EPS8L3 TMEM65 EPCAM XPNPEP1 KLF16 HIF1AN GNE THYN1 AKR1C1 OGFOD3 C1orf198 SHPRH EIF5B DNAJC2 MYL9 TMLHE ASS1 SCAF4 B3GNT3 ARHGAP1 FNTA ISG15 DDR1 PTP4A1 BACE2 ELAVL2 C4BPB MIPEP PTGR3 MTA1 UBE3C SNU13 DPYSL2 ENDOG LAMA3 NIP7 TRIM29 COPRS SIAE TOM1 ERCC1 TRAF2 SEC31A ZMYM3 PLCL2 SPTLC1 TKT SNX8 ACBD3 DYNLT3 PFKFB2 LRRFIP2 ALDH1L1 MDC1 ALDH5A1 PER1 MON2 PXDN TMEM160 TPMT RAB20 H2AZ2 MDH1 GLUL HIP1 C1orf21 SDF4 TPD52L1 MGST3 MTG2 EIF4B NRDC SCIN SERPINB5 PRRC1 TPM1 ALG5 YARS2 SERPINB3 SDHAF2 PLAU ALG11 SYNPO MYO1G PDE4D FABP3 FMNL1 SEC24C WWTR1 ANKMY2 PPM1G MC4R SLC1A5 IQGAP1 CHCHD10 CD44 ALPI NUP153 ANXA6 SNCG GAA PTMS HMCES GATA6 CELF2 PGM1 GLRX SLC44A1 APOOL ATP1A1 CBR4 GALNT3 PSCA BCL2L1 SMN1 ATP1B1 INPPL1 FOSL1 HSPA4L ZNF462 POFUT1 FAM107B MGA LIMA1 ZMYND8 GMPR2 LANCL1 MMGT1 TCF25 DPYSL3 LYPD3 SNAP29 CSRP1 NOVA2 FDFT1 DAB2 ATG16L1 PAWR TCEA1 PHGDH CAVIN3 PCYT2 NPTX1 RHOBTB3 OSBP ZNF148 COL4A4 GNG5 VPS53 DOCK3 CCDC43 PPP1R2 SAMD11 ERO1A DBNL KLK6 FOLR1 OPTN CDH1 GSTP1 HMGA2 ARFGAP2 GALE OXCT1 STK11IP ARF1 PDXDC1 TPM4 SNCA SAR1B PLOD1 ITGA3 ITGA2 HSD17B12 DCUN1D1 IDH2 FSCN1 MTPN LYAR LAMC1 NXN SAMD9 EPB41L1 CPS1 IMPA2 BCL7C VN1R5 ATXN10 CTNNB1 SH3BP1 DBI CCDC134 ALPP RECQL TTC27 NOL11 RWDD1 BIN1 LCP1 ITPR1 APIP SSNA1 INA MFF SEC23B CALD1 ATG2A ALCAM S100A10 CA2 SACK1B ACP2 FN3K UBLCP1 PLD1 WWOX PCYT1A SYNM ARMCX3 SETD7 STOM CDK5 GFPT1 PHF14 FBXO22 PKP3 S100A4 RETSAT NT5E PHF2 BPHL SS18L1 CAMSAP2 UBQLN2 NDUFV3 CLEC2B IGSF8 AURKB HIBCH SLC25A16 PLSCR1 NKAP DMD ZNF512 CCPG1 SMOC1 METAP1 OCIAD2 OCLN SERPINE2 CSRP2 SLC35F6 EHD2 TNC PRNP DIP2B RIGI

Column: Table_2.XLSX-Sheet1-Protein_Name
Caption: 2-DE/MALDI-TOF-MS studies in a CNE2-IR/CNE2 cell model were also observed in our dataset (Table **S2**)  Radiosensitivity-related proteins identified in previous 2-DE/ MALDI-TOF-MS studies and in our study  Click here for additional data file
Genes (13): NPM1 TPT1 SERPINB5 VDAC3 SOD2 HSPB1 PSMC3 VDAC1 SNRPC STMN1 PRDX1 SET NME1
